Gene lists read by software from the paper's tables and supplementary files (Rummagene). Names were converted to human gene symbols, whatever the organism studied; row order is not kept.

Genes (6): C2, C3, C4A, C5, C6, C7
Column: 42004_2026_2233_MOESM1_ESM.pdf-17-Unnamed_2

Genes (9): C12orf57, C2, C3, C4A, C5, C6, C7, C9, SUPT20H
Column: 42004_2026_2233_MOESM1_ESM.pdf-19-Unnamed_2

Paper: PMC13642911
